Paper: PMC9995655
Gene lists read by software from the paper's tables and supplementary files (Rummagene). Names were converted to human gene symbols, whatever the organism studied; row order is not kept.

Column: fchem-11-1146153.nxml--Sample_No
Caption: sample was determined in triplicate, and the contents of targeted analytes are presented in **Table 3**  Contents of three compounds in 27 batches of PO and the ratio of timosaponin H1/polygodoraside GS1S2S3S4S5S6S7S8S9S10S11S12S13S14S15S16S17S18S19S20S21S22S23S24S25S26S27
Genes (15): RPS27, RPS5, RPS13, PSMD1, RPS16, RPS17, RPS19, RPS18, RPS23, RPS20, RPS15, RPS21, RPS26, RPS25, RPS24
